Paper: PMC6165675
Source: Rummagene, which extracts columns of genes from supplementary tables. Genes are given as human symbols even where the study used another organism, and not in the table's order.

Column: v1.xml-Table_1-Gene
Genes (9): BGLAP, CAT, GAPDH, GPX1, RUNX2, SIRT1, SOD1, SOD2, SP7
